Source: Rummagene, which extracts columns of genes from supplementary tables. Genes are given as human symbols even where the study used another organism, and not in the table's order.

Genes (5): C2, C3, C5, C6, C7
Column: 41467_2024_52185_MOESM1_ESM.pdf-8-Atom

Paper: PMC11391052
